Paper: PMC10245570 (part 2 of 5)
Source: Rummagene, which extracts columns of genes from supplementary tables. Genes are given as human symbols even where the study used another organism, and not in the table's order.

Column: media-2.xlsx-S_RNA_vs_Scr_8H-Gene
Caption: and thus was comprised of proteins with a t-test statistic of >2.78 (Figure 2A, **Supplementary Table 2**)
Genes (1950): AHCY, NACA, AK2, ZMPSTE24, EVPL, TUBB2A, ZYX, DHX29, PNPT1, GLRX3, PIK3CG, AHCYL1, SRSF7, PPP2R1A, RPL9, ATAD3A, SUB1, EXOSC10, TMEM39A, SERPINB7, CALD1, MIA3, PLOD1, TXLNG, TXNRD1, LGALS7, ATP6V1E1, DIS3, ADGRG4, CST4, RPL36A, PPFIBP2, GLUL, UBA1, PSMC1, WDR1, ARG2, RPS16, PSMA1, ACTN3, TMOD3, AGR2, TXNDC5, GART, PELO, RO60, SAR1A, PPP1CA, POR, SERPINB12, EXOC8, PCK2, AIMP2, RPL18A, GRHPR, TXNDC17, KRT17, EIF4G3, BPNT1, CCT6A, ATXN2, CORO1B, RBMX, TPI1, RDH12, AHCYL2, TWNK, CERS2, NUP210, SCGB1D2, GOLGB1, FABP1, DNAJA2, SSR4, SERPINA1, PTGES3, GLS, ANP32E, TNS1, PLEKHA5, SEC31A, THOC2, KRT77, BZW2, FEN1, API5, CEPT1, DUSP14, CTPS2, SLC1A5, PSMB5, ATP12A, ARF6, PRXL2A, FKBP11, BLVRA, APEH, KRT7, S100A16, CMAS, RPS25, SERPINA3, U2AF2, PREB, RRM1, TREX2, DDX6, HNRNPAB, CSE1L, BRIX1, RTCB, PDLIM5, DEK, GBE1, RBM26, LYPLA1, TMEM147, PRMT1, ALDOA, SF3B4, DMRT1, ZNF638, MARS1, CENPV, CAMK2D, TF, DBI, ACTN2, DHH, GPNMB, ATP1B3, STT3A, HARS1, H2AC21, SEPTIN7, LUC7L3, MCM7, PKP1, CTTN, IARS1, TSFM, RACK1, HSPA4, SON, NXF1, CRB1, AGO2, GDI2, HNRNPA1, GIPC1, CST1, DAD1, SMN1, GOT2, SPATS2L, ECI1, UBE2O, CTNNBL1, TFRC, USO1, VIRMA, ALOX15B, CMPK1, KRT79, CYB561D2, WNT1, ANXA5, SNRPA, PSMD3, NMT1, CTSV, SLIRP, SRSF6, VTA1, TCHH, RSU1, GLO1, FIP1L1, RPS17, CCT5, TMEM214, NIN, DCTN1, ANXA1, GAPVD1, PRPS1, ACTG1, TKT, HACD3, KRT9, RPL14, PSMC3, PIR, H2BC18, PRMT5, GEMIN4, TOP1, LIN7C, PDCD5, AP1S1, TCERG1, RPL32, CORO1C, VIL1, SFN, AIG1, LHFPL2, RHBDD2, ATP5ME, RAB8B, MRPL16, TM9SF1, YIF1A, HSPA5, SEPTIN2, EDC3, GARS1, MAOB, PLAA, SMG1, KIF1C, MAGOH, EIF5B, MARF1, RPS14, NPEPPS, POLDIP2, PSMC5, CRYZ, PAICS, SNX9, RPL37A, EHD1, PHOX2B, ESYT1, QKI, USP39, SGCE, PHGDH, PKM, ILF3, MCM2, FERMT2, KRT15, DARS1, GBF1, CKAP2, RRBP1, RBM4, COX4I1, XRN2, PDIA6, CST6, C3, HNRNPH2, IGF2R, PRRC2C, SMU1, RAB18, COG2, SAFB2, XRN1, APOA1, KPLCE, UPF3B, STOM, SUCLA2, ADSS2, DDX5, SMG6, KNG1, TPR, COX7A2, ACTR3, TBCB, ATP1A1, CDSN, PRDX1, CLIP2, KIAA1586, TGM3, NNT, TOP3B, SHTN1, RPL38, ERP44, SRRT, DTD1, PSMB2, PRDX5, NUDT5, ATP5PO, YARS2, RPL30, SRPRB, PSMD5, UQCR10, MAST4, LRRC59, PTDSS1, ALOX12B, PURB, EIF3L, PCCA, PDHA1, PYGM, SNRPA1, SNRPF, FOCAD, HAL, RPS20, FKBP4, CPSF6, TXN, RPL31, EIF3I, PABPN1, PRPF6, KDM2A, TBK1, NRAP, LYZ, TMEM165, GSR, RANGAP1, TDRD3, GSPT1, TES, DNAJB1, HDAC6, SRPRA, EIF4ENIF1, PUS1, FASTKD2, OTUD4, SEC61A1, MYH1, AP2B1, COPA, DEGS1, EI24, SND1, TFG, MIF, DDX20, PSMA7, IDH3A, VAPB, HMGN1, NCBP1, RRP12, PRP4K, PABPC1L2A, PRMT3, PSAT1, PUF60, AP2A2, PTCD3, CTSD, RAD50, EIF3M, TOP3A, ELOVL5, VPS16, AP1M1, LDHB, ISL1, SRSF11, SUGT1, PRKAR1A, EPS8L2, CCNK, FASN, NUCLEOLIN, GM2A, ADD1, LSM2, SCGB1D1, GGH, SSR3, DCP1B, PAWR, ATP13A1, EIF4B, HBS1L, CSRP1, RAN, MYH6, VDAC2, SNU13, CAPRIN1, MYL6, SMC1A, RPS19, HAT1, POTEE, ETFB, RPL22, ADSL, KARS1, IDH2, STAU1, USP24, SPTLC1, MYO6, EIF3F, PLA2G4E, RANBP2, SSBP1, PSMD12, VAPA, SRSF9, KHSRP, ARPC2, DNM2, GSTP1, RPS26, FAS, SRSF5, BPIFB2, EPS15L1, NUDT21, ELOF1, ACOT7, ATG3, CIRBP, TGM1, VPS26A, PRDX2, FABP5, CLUH, TMPPE, ALDH1A1, NHERF1, LCLAT1, TRIM29, DNAJB11, EDC4, NUP133, DHX57, GANAB, FGG, UBAP2L, FAF2, SNX2, KRT5, TRIM71, WBP11, OSBPL8, H4C1, MRPL40, CARM1, ACTA1, EIF4A2, DHCR24, S100A8, PUM1, PRKACA, CSK, KRT71, RNASE7, USP9X, CLASP2, AGMAT, TMED7, EIF4H, SLPI, PYGB, SERPINB3, CNN3, FNDC3B, HINT2, ANKHD1, IMMT, NIT2, CLU, RPS6KA3, CBX5, TMX1, PRPF8, PFDN1, MLEC, RPS15, RPL23, SPATS2, CSTB, PSMD14, PSAPL1, EMG1, APOB, GSTO1, HNRNPH1, MT-ATP6, CLIC1, ANXA11, YIF1B, PKP3, CBX3, ITGAV, PDIA3, IFT25, HP, MYL11, CLPX, RAB32, DYNLRB1, PGAM4, NEDD4L, ATP5F1B, PLEC, TUBAL3, CPSF3, ACTR2, RPS18, AIFM1, TALDO1, H1-1, CNOT12, RPS27, CYP51A1, RAB8A, SLC16A1, BTF3, RPL7A, TGM5, DCTN2, DSG1, HADHA, EEF1B2, RBMS1, RNH1, LONP1, ADH5, ACTB, FLNA, PPFIA4, DRG1, NUP205, PSMC4, ARPC4, GSS, PA2G4, RPS4X, RALY, HSPA9, MT-ND1, SHMT2, DECR1, ACSF2, TYMP, SEC24C, MCCC1, ALB, BLOC1S2, BCAP31, MAP1S, SH3GL1, COPE, PSMC2, VASP, ACTR1A, SEC14L1, SPRR2A, ZC3H7B, APMAP, EIF2S1, PKN2, NEDD8, DDX39A, LGALS3, PCBP1, TJP2, LASP1, RAB25, CDK5RAP3, CTSC, AP2A1, CAST, WNK1, KRT6C, PSMC6, CSTF2, C8orf33, RPS13, DIAPH1, LSM6, ZW10, KRT72, TXN2, KRT1, KPRP, S100A7, SERPINA9, FDFT1, USP10, FDPS, ALDH2, ACSL3, KRT13, CALML3, SAP18, CNOT2, PGM1, RCC2, AP3M1, PEG10, STMN1, PTBP3, FBL, CASP14, SACM1L, RPS9, HM13, TBCA, DDX1, PTPN11, PC, SUPV3L1, ARHGAP35, MTAP, CSNK1A1, MT-ND5, AFAP1L1, ME1, LUC7L, RPL10A, SAMM50, VWA8, RAB10, SPTAN1, ZNF598, EIF3B, ACADM, LAMP1, RDH11, SCAMP3, CDH16, PPIA, TUT7, SRP72, CNOT3, NDUFV2, SFPQ, CPA4, RAB13, AKAP8L, LDHA, RCC1, GCN1, RTN4, PRDX3, PTPN23, NUP35, DDX47, HDLBP, PPP1CC, PPHLN1, TOMM40, EFTUD2, DPP3, HNRNPM, ERC1, UNC45A, FXR1, CNBP, FARSB, KIF13B, AP3D1, BPIFA2, S100A11, KRT38, GC, CDH2, TBL2, FASTKD4, SEC22B, ATP5MG, ELP3, DNAJC7, LSM14A, MOGS, CNOT4, KRT24, YTHDF2, PTBP1, NAP1L4, SNTB1, EIF2S2, BPIFB1, LSM12, ELMOD2, CDV3, LDHC, HNRNPDL, STAT1, PDCD10, NCCRP1, KRT6A, SRSF10, ATP1B1, TMPO, VKORC1L1, CSPP1, PDLIM1, UBE2M, SEC11A, CSTA, AKR1C3, RAB2A, NAMPT, RPLP1, ABCF1, DDX39B, ASPRV1, NSFL1C, CACYBP, SUCLG1, MATR3, OSBPL11, SMARCC2, IVL, SERPINB2, NOP2, ACP1, COPG1, SNRNP70, APOBEC3F, VKORC1, SERBP1, BOLA3, BCAS2, TOLLIP, KRT31, PSMB4, TMEM43, CENPE, SLC67A1, GDI1, ATP6V1B2, DDX42, CTNNB1, CRISP3, DKC1, RPS21, PSMA5, AMPD2, KRT16, CRMP1, ETF1, DUSP9, SRP14, TUBB8B, EPRS1, KIF5B, EIF5A, ELOVL1, SCGB2A2, LRCH3, UQCRC2, TAF15, CCAR2, EPB41L2, FXR2, MTPN, ABHD10, SLC3A2, HELZ, ARHGAP5, ACAT2, SNX1, A2ML1, NQO1, SERPINA12, EIF4G2, ROCK2, NAPA, ACTN1, NASP, DLD, SLC7A5, QARS1, PAFAH1B2, DHCR7, MTCH1, DTYMK, FLNC, NLE1, PICALM, IDI1, CHERP, KRT80, CLIP1, CS, RBM39, PSMD13, VAT1, AKR1A1, HINT1, THRAP3, NDRG2, TJP1, UGDH, DHX30, RPL26, RPL23A, HSPH1, CTSB, FNDC3A, SEMG2, ACTBL2, TFCP2, HNRNPK, FMR1, TPT1, CARHSP1, GNG12, LIN28B, DNAJA1, EIF3G, YLPM1, CSDE1, PLCG1, MTTP, EEF1G, APRT, HIGD1A, TMED9, FSCN1, CYB5R3, PMPCB, HNRNPUL2, PATL1, KRT85, VSIG8, TOMM34, PPIL3, AHSG, ACSL4, PQBP1, HDGF, KNTC1, RPS6, OXSR1, ZC3HAV1, CPSF7, UPF1, NUP160, KRT8, ATP13A3, ELANE, MSI2, ADIPOQ, TMX2, SMC4, KRT76, CDC5L, HNMT, CGN, NUBPL, MED19, CAD, PGD, SLC25A10, AFG3L2, EEF1E1, G6PD, UTRN, MYH9, OSBPL9, SEC24D, MYH10, MYH4, NDUFA13, FADS2, METAP1, LSM5, PEBP1, YARS1, SF3B6, LSM7, SNRPE, ACAA2, HCFC1, RPS15A, STS, RAB21, CCDC86, CPNE2, DBN1, AMY1A, PSMD10, KLC2, GPD2, RAB1A, EIF1, PTK2, FLG2, U2SURP, ECH1, BPIFA1, ECM1, LMO7, HSD17B12, RUVBL1, ALOXE3, H1-4, OPRPN, RPSA, PPIF, SLC16A3, RPL29, MAPK1, IPO5, SNRPC, ARHGDIA, GNL3, NLRX1, DSC3, HUWE1, SSRP1, KRT18, RPS12, VPS35, UQCRC1, GFM1, IST1, SRSF2, MGST2, LTA4H, ACO2, PDAP1, CCNB1, SPRR2G, SF1, MSI1, NPC2, CDK2, MSMO1, KRT27, PSMB7, ASPH, CHMP4B, PCCB, NCAPH, NOL11, RPL27A, STAM2, VPS4B, PDHB, TPM4, MACF1, MED14, KLHDC8A, BKGD, PLBD1, PSAP, RPS2, RABGAP1L, NDUFA8, NCAPG, ARAP1, CFAP73, DDOST, NME2, LGALSL, HSPB1, TWF1, TUBB3, CTPS1, ESD, HGS, TUBA4A, SEC16A, CAT, CAGE1, HRNR, KRT74, TIAL1, GIGYF2, GOLT1B, SOD1, TM9SF4, SUPT16H, NOB1, DOCK7, KLK7, HSD17B11, DDX27, KNDC1, PCBP3, MBNL1, ZC3H7A, LSG1, RPL3, ETFA, VPS36, PHLDB2, EBP, GTPBP1, PDXDC1, TRAM1, NUCB2, PLD3, SCFD1, SEC13, XRCC5, SMG7, CP, SQSTM1, ASAH1, IL36RN, WARS1, GTF2I, SUMO2, TRMT112, S100A10, NCAPD2, HSD17B10, ERP29, TXLNA, AGO1, RAB27A, CRELD2, RPLP2, CCT8, NUP93, MPDU1, ACTC1, TLN1, ANXA3, GDPD3, NOLC1, MAP3K20, RNPS1, SMARCE1, COL1A1, SH3RF3, NSUN2, TMED10, TTC34, SF3A3, EIF4E, CTSH, KRT10, HNRNPR, TRA2B, PLS3, RUVBL2, CELF1, RCE1, ATP2A2, LCN2, AP1B1, RPL13A, APOD, LIMS1, NPLOC4, DDX23, YBX1, CASK, TMED2, ALDH1A3, HEXB, ERO1A, HELZ2, TLN2, RHOA, SLC25A6, SERPINH1, KRT78, PRKD3, LTF, WTAP, S100A14, MYH14, JAGN1, PSMA2, EEF2, VCL, CEP131, TMSB10, RBM12B, POF1B, LMNB1, HEPHL1, SNRPD1, DDX21, DSC1, PRKDC, TCP1, PMPCA, SLC2A1, IARS2, AK1, SLC35E1, HSP90B1, ATIC, TM9SF2, COPS3, TECR, RBM14, YWHAH, DCP1A, CWC15, RBBP4, DYNC1LI1, NAP1L1, SOD2, OTUB1, COPG2, CRABP2, NDC1, EIF2A, TRIP10, CLTA, NSF, SLC25A3, DDX17, PSMD1, SNRNP200, PSMD11, RPS10, SCCPDH, ARF4, EML4, LRRFIP2, NOP58, NUGGC, EIF2S3, ARFGAP2, RPL18, ZG16B, KRT34, CTSA, PIP, RTRAF, SEC24A, IMPA2, MEX3A, IQGAP2, URB1, SERPINB1, ALAD, SLTM, PAK2, CYC1, CDHR3, EWSR1, CANX, RPS27A, ASNS, RPN1, AAAS, TRIM26, TMEM205, SRRM1, ACSS3, TBL3, H1-0, TPP1, SF3A1, WDR35, BRPF1, YIPF5, KRT3, CALR, LRPPRC, DLST, CST5, PRDX4, GRK2, CPNE1, TM9SF3, KRT35, SPCS2, HMGCS1, CCS, EIF6, LARP4, KRT28, ATL3, HNRNPA1L2, EDF1, CYCS, SRI, RDX, EIF4G1, PTGR1, HDHD5, TUBB4B, BSG, CAPN1, SYAP1, NEU2, TRMT10C, RPA1, CROCC2, MKRN2, BUB3, KRT23, TMEM263, KRT82, PKP2, OSBP, KRT81, DMKN, PDIA4, SPRR2F, EIF3C, KRT6B, G3BP1, SEC23A, TRAP1, CKAP5, RAB6A, LMNA, SYNCRIP, SMR3B, BOLA2, RNF214, AIMP1, RAB14, SEC61B, STAU2, TCAF1, RPL19, LNPK, CTSG, STOML2, COPB1, PACSIN2, GOT1, ACTN4, RPS3A, FKBP1A, LSM14B, LY6G6C, SEH1L, GSDMA, CDC42, NUDC, FAM120A, DCXR, C1QBP, TOPBP1, PARP9, CAMSAP2, DHX15, IDE, HLA-DRA, SNRPB2, NARS1, EIF3J, PIGU, TARDBP, CST3, IDH1, ACAA1, EIF2B4, ILF2, NUP107, PREP, STRAP, FN1, SYMPK, VARS1, M6PR, EIF3K, RPS24, NCOA5, ACLY, TMEM106B, KTN1, TXNL1, TUBB, ACACA, AFDN, DERL1, SF3A2, CNN2, COPZ1, ANXA6, KHDRBS1, AP3B1, PHB2, ATXN10, TOP2A, PNN, COX5A, PCM1, RPS29, PPA1, S100P, TAGLN2, RARS1, NUFIP2, CHCHD3, APPL1, DYNLT1, SART1, DUSP3, RPL17, MCM6, KRT33A, FLG, RPL36AL, IMPDH2, CKM, ABCE1, HNRNPA0, TSLIG3A, ARPC5, ECPAS, EXOSC9, SORBS3, KRT32, STEAP4, UFL1, KIF2A, SSR1, NCEH1, NPM3, KRT33B, KRT36, ELP1, AGT, KRT40, AARS2, COL1A2, RBM25, CAPN7, VPS4A, COMT, PTPRA, PRDX6, THOC6, DNAJC9, NADK2, SPTBN1, UCHL1, TNPO3, PCYOX1, UBE2N, RAB5C, TNS3, FLNB, LCP1, PRPF38A, PAFAH1B1, RANBP1, CKMT1A, LUC7L2, ST13, GRSF1, KPNB1, ECHS1, RPS5, EPHX3, STIP1, RPL21, PTPN1, PPIH, CSTF3, USP5, MTDH, RBM3, HNRNPUL1, MOV10, GSPT2, RPS28, PRPF19, PRSS3, MT-ND4, PRPF3, PPIB, KRT75, JUP, ABCD3, TRIM28, SNW1, LMAN1, LSM4, TMEM33, CEP170, AAMP, SAFB, MCM4, DHX9, PLIN2, CCDC158, B2M, MACROH2A1, HYOU1, CKAP4, HSPE1, SMG5, DDX18, CHORDC1, FKBP8, PSMG1, DHX16, UBE2L3, SEC23B, RPL12, GGCT, CTNND1, EEA1, NAA25, TUBB6, GORASP2, DNAJA3, CBR1, UBAP2, RPL35A, FAU, GNB1, CAP1, RPS11, NUP214, SASS6, MDH2, GLG1, TPP2, SPRR2D, LARP1, UBQLN1, SURF4, ARHGAP1, PRPF40A, RPS23, DSP, ISOC1, KRT25, PCNA, IQGAP1, MT-CO2, ATP2B1, VDAC3, SNRNP40, FUBP3, PYGL, PURA, SKIC8, SSB, COL6A3, RAB7A, NOP56, CRKL, AHNAK, NPM1, SLC75A1, DTX3L, TFAM, VDAC1, GYS1, HBA1, UBE2V1, RPLP0, ALDH7A1, GBA1, CRYAB, CAP2, GIGYF1, EIF3E, KEAP1, HMGB1, BCLAF1, SORD, EIF4A1, MBOAT7, RBM12, CNOT9, A1CF, NAT10, ZC3HAV1L, ZNFX1, KPNA3, YWHAZ, HADHB, IGF2BP3, DERPC, RPL8, RAB3B, SESN2, RPL35, CIAPIN1, CCT7, PAIP1, MAGEB2, SLC25A11, PCMT1, S100A2, XRCC6, GMPS, HNRNPL, EFL1, DYNC1I2, H1-10, PNMA3, HMGN2, HTT, DAZAP1, ENO3, TRUB1, DMBT1, ANXA2, POM121L2, NSDHL, ALDH18A1, NONO, STRN3, ARCN1, FH, TPM3, EZR, RFT1, YTHDF3, HMGA2, LACRT, IPO7, MPST, SF3B2, RPN2, STAM, RPL5, SNRPD3, KRT19, ZNF207, RPL11, SLC35B2, AGPS, PPFIA1, LRRC40, TRA2A, VAC14, H1-2, MPO, PSPC1, HMOX1, TAX1BP1, PCBP2, PABPC4, DHX36, ANXA7, TTLL12, ARPC1A, YBX3, TUBA1C, DCTN3, ARG1, DSTN, USP14, HNRNPD, GPI, GK, VTN, CALML5, KRT84, BLMH, VCP, XYLB, RPL10, RPS3, EPPK1, HSD17B4, UBE2K, EXOSC3, STT3B, PYCR1, MAT2A, PRRC2B, FUS, PSMF1, YWHAB, EXOC1, CTNNA1, SRSF3, ALDH9A1, RPL7, HLA-A, RPL6, EEF1D, UACA, CORO7, DDB1, U2AF1L4, CAPZA2, TUFM, TNPO1, YTHDC2, AIP, GEMIN5, GALK1, HNRNPU, PARP1, SPECC1L, MGST1, HP1BP3, CFL1, ARHGEF40, KLK6, SEMG1, PGK1, FADS1, SLC25A5, TTF2, SYPL1, GFPT1, QPCT, MADD, COPB2, MCCC2, HDAC2, AGMO, CNOT1, PABPC1, RCN2, KRT39, SRRM2, GOLGA4, PSMA6, KIF5C, S100A9, PRR4, CREG1, CCT4, LCN1, GRPEL1, NUP155, IMPA1, CIP2A, MYO1B, UBXN4, SEPTIN11, AGFG2, MAL2, MAP1B, ELAVL1, EIF5, LARP4B, NDUFS1, RPS7, DSG2, PALLD, TMED4, MUC5B, LGALS3BP, LBR, NPR2, PPP1CB, HSPBP1, PSMA4, TPRG1, KRT86, LAMA1, COG3, SDR9C7, CAND1, EIF2AK2, ROCK1, PSMD8, MTHFD1, DDX3X, ARPC3, H1-5, RPL28, A2M, HSP90AA1, SACK1H, MAP4, SCD, KRT83, RSL1D1, CALCOCO2, GNB2, RASAL3, AP1G1, TMED5, ALKBH8, NUTF2, LMAN2, CPNE3, PIGR, PRSS1, KRT73, ENAH, FARSA, ACADSB, HACD2, GAPDH, PFDN2, PPP1R12A, PDPR, IGF2BP2, RAC1, TRIP4, CNDP2, RPL24, DCP2, FGA, EGLN1, TDRD15, KRT4, PDLIM7, MCM3, HECTD1, H3C1, HNRNPC, RBBP7, DNMT1, YWHAE, ZNF326, GLB1, OAT, SMC3, HBB, ADAR, SPRR1B, MYO18A, PRPH, TRIM56, LRRC47, WDR77, RPL27, FLII, SEPTIN10, PON2, ACIN1, RPS27L, LARS1, NME1, SRSF1, EIF1AX, MYDGF, PYCR2, PSMD2, RNMT, ARAF, TACC3, SARNP, ZCCHC3, EEF1A1, ENO1, GLUD1, TIMM44, RBM47, HNRNPA2B1, OSTC, ATP6V0D1, BZW1, UPF2, HACL2, DCD, AGL, LAMB4, SERPINB4, IL36G, MYH2, ZC3H18, SKIC2, PUM2, GSN, NCKAP1, YOD1, ALYREF, HMGB2, MTCH2, EIF3A, NCKAP5L, CYFIP1, KIF21A, DYNC1H1, EBNA1BP2, JCHAIN, UFM1, G3BP2, RBMXL2, PSMB6, HNRNPF, LETM1, CKB, MAPRE1, CCT2, KRT14, PITPNB, SMS, HPX, HMGA1, RPL15, LPCAT3, COX5B, DLAT, SPTBN2, DERL2, PDCD11, ATP5PB, ACAT1, PHB1, ARIH1, CAPG, ERH, PRKRA, ERLIN2, CCT3, LPP, DHRS7, CPNE9, MTREX, PPIG, CATSPERD, CAPZB, DYNLL1, SPINK5, TMEM109, RBM8A, AHSA1, RPL4, IGF2BP1, CIT, SUPT5H, GDA, CDC37, PMVK, ARPC1B, POLDIP3, PFN1, SUGP2, AGFG1, ALDH3A2, FBLL1, NIPSNAP1, HSPD1, NAPG, ACP7, SETD3, CAMSAP3, FAHD1, RAB1B, MCM5, ATP5F1C, LAP3, SLC25A13, SCAF4, PSMB1, ASCC3, STX7, EIF3D, TST, EIF4A3, PSMB3, PGAM1, NDUFS3, AARS1, SNX5, DPYSL2, DDX46, HNRNPH3, ANXA4, ATP6V1A, LSM3, CALB1, YWHAQ, MDH1, HSPA8, KPNA2, YTHDF1, SCYL1, PRRC2A, ARL1, SPCS3, SCGB2A1, SHMT1, TCOF1, MYBBP1A, PARP14, APEX1, YWHAG, CDK1, UBR4, PDCD6IP, SEPTIN9, SERPINB5, EIF3H, PSMA3, ERAP1, SNRPB, ATP5F1A, OAS3, SMARCC1, AKR1C2, RAB3GAP1, ATXN2L, SNRPD2, FUBP1, SF3B3, SELENOI, NDUFA11, CDA, ATP6V0A1, CAPZA1, PZP, AZGP1, NDUFB5, SRP68, PSMD6, ACADVL, DNM1L, PARK7, ACOT9, TMEM167A, H1-3, SART3, FGB, KLK10, CLTC, SRP9, OLA1, AKAP1, RPS8, IPO4, KRT2, LRRC15, ACP3, SOAT1, EGFR, PNP, PFKM, TIA1, XPO1, RPL13, MTHFD1L, CORO1A, SF3B1, SARS1, SBSN, COASY, G6PC3, LORICRIN, SLC37A4, SMC2, P4HB, HNRNPA3, EVX2, RAB43, SELENBP1, SKIC3, HSDL2, RC3H2, TRIM25, HSP90AB1

Column: media-2.xlsx-N_RNA_vs_Scr_8H-Gene
Caption: and thus was comprised of proteins with a t-test statistic of >2.78 (Figure 2A, **Supplementary Table 2**)
Genes (2000): NUP107, PTDSS1, HGS, PPIG, NHERF1, DUSP14, CPA4, CDC37, ACSS3, DSP, ARHGEF40, EIF4B, SRSF2, EML4, ASPH, GDI2, FBLL1, SPRR1B, CIP2A, MPDU1, NAP1L4, PPIH, ACTA1, EIF4A3, TNPO3, MT-ND1, RAB43, IQGAP1, TCAF1, ESYT1, CENPV, NDC1, BPIFB1, SNX5, COPG1, AKR1C3, RANBP2, STRN3, H1-5, HDGF, HACL2, AGPS, KNG1, RPL7, ECH1, SERPINB7, DBNL, ADSL, CEPT1, ADISSP, RAB3GAP1, MUC5B, LSM3, FIP1L1, LBR, RAB1B, PRKRA, NCAPD2, EEF1A1, SEC22B, KRT14, SPRR2G, MYO18A, CAMK2D, ANXA4, S100A7, RPL27A, TLN2, SEC61B, UGDH, ALDOA, AP2A2, TPM3, GOLGB1, GFPT1, HMGCS1, CHERP, LMNB1, TUBB6, GLRX3, NDUFA11, MYH6, ATP2B1, PMPCA, TMOD3, CALB1, LAP3, SMU1, MYH2, TXN2, PTGR1, CNOT1, COX4I1, POF1B, KLK10, LMAN2, MAOB, TBCA, SRRT, LSM5, PHGDH, XRN2, PSMB2, DCXR, SERPINB1, OSBPL11, GDA, ESD, TMEM33, PSMA3, SCD, EIF4E, SUPT5H, UBAP2, PRKAR1A, UQCRC1, KRT6A, DCP1A, FBL, GARS1, SNU13, TALDO1, GPI, DHX29, AGR2, DMKN, FERMT2, PPP1R12A, MCM6, ACLY, KRT73, TM9SF3, RAB32, RPS28, PTPN1, XRCC5, TARDBP, ATP6V0D1, DERL2, RBM47, PUF60, RPLP1, PSMD11, FUS, WBP11, PSAP, PRPF38A, CDA, STAU1, GAPDH, ELP1, SRSF10, ATP5F1A, PUM1, SERPINA9, HELZ2, KLK6, RSU1, HP, DUSP9, LUC7L2, TGM2, HUWE1, ANKRD52, MT-ND4, DCTN3, SF3B4, SF3B2, STMN1, GLS, PABPC4, DNAJA3, KRT72, YBX3, CFAP73, CHCHD3, PDIA3, NCCRP1, CPSF4, KIF1C, SPCS2, UBE2N, CDK2, PIGR, FGA, SLC25A10, MTDH, EIF4ENIF1, ANXA1, AP1S1, GDPD3, HNRNPC, MYL1, COPA, LCP1, TRAM1, NUCB2, LYZ, PPIL3, ZNF326, HSPD1, TXNRD1, GRK2, TAF15, RPS2, RPL23A, HIGD1A, ETFB, ACAT2, MCM3, BRIX1, EGLN1, SMG7, CSTF2, PIP, KPNA2, ACOT9, DMBT1, TPT1, CTSC, PHB2, DNAJC7, OLA1, FMR1, WTAP, PDIA6, UACA, NOP2, RARS1, AP3M1, HRNR, RPL36A, EIF3H, HACD3, CST1, CRABP2, PDLIM7, IMPA1, HMGB2, TWNK, PDIA4, PEG10, CIT, ECM1, SMG1, ATP5F1C, DUSP3, ADAR, ST13, TOP1, RPS13, RAB18, PFN1, MYL11, CMAS, DIAPH1, AP3B1, ZW10, TMED10, ZNF598, PWP2, YWHAG, ELOF1, DYNC1LI1, AIP, CDH16, PDCD6IP, CCT5, RPS21, GORASP2, COG2, HNRNPL, ALOX12B, KLHDC8A, NCKAP5L, HDLBP, PSMF1, YIF1A, SCGB2A2, PSMA4, CTPS1, FEN1, RBM39, NLE1, PAICS, PSMA1, NOP58, RDH12, SPINK5, LRCH3, RPS20, TBL3, RAB10, GART, GPD2, RDX, CTPS2, ACTN3, YARS2, NIT2, ARFGAP2, SEC13, RPL31, GALK1, ITGAV, SGCE, API5, RPL14, YIPF5, CIAPIN1, PDCD6, PIGU, ERO1A, OTUD4, RBMS1, UQCR10, H1-4, FXR2, RUVBL2, EIF2A, TMX2, RPL28, EIF3L, ATP6V1E1, HP1BP3, PCYOX1, COL1A2, YTHDF2, FKBP3, SF3A2, SLTM, DDX17, NUP205, TRIP10, ZNF207, GBA1, PKP2, TRUB1, AKR1C2, TRIP4, HNRNPM, COPZ1, DRG1, RSL1D1, DDX5, DTD1, GSPT1, EIF3G, MTPN, PAWR, KRT15, LY6G6C, CTNNB1, TFAM, SRSF1, PTPN23, UQCRC2, RPLP0, VKORC1L1, PUS1, PCBP2, CPSF2, RBM25, SEC63, KPLCE, LGALS7, CSK, KRT8, SEC31A, SPCS3, NEDD4L, H1-3, RPL22, VPS26A, PSMB7, PKP3, SMC2, ARHGEF2, RAB2A, PELO, CAND1, BCLAF1, RBM4, SLC25A5, TRA2A, VAPB, ZC3H18, TPRG1, ZNFX1, CDHR3, DHX9, CTNNA1, DSTN, SPRR2F, SPATS2, DDX3X, RHOA, MBOAT7, XPOT, AKR1A1, KRT4, TRIM26, ADSS2, BPNT1, NOLC1, EIF4G1, S100A9, SAR1A, SRI, MRPL16, MRPL40, AP1G1, SRRM1, RHBDD2, NSUN2, YWHAZ, TMPPE, KARS1, IDE, DYNC1H1, CLINT1, FOCAD, CAPN7, KIF5C, SEC24A, ATXN2, CASK, SRPRA, ANXA3, SLC7A5, PSAT1, ARPC4, ALDH1A3, ACO2, CROCC2, KRT76, SQSTM1, KRT17, CCT4, SEMG1, LARS1, XYLB, ARHGAP1, CDC5L, EIF2B4, FDFT1, ABCD3, EIF5A, RPS27L, CSRP1, HNRNPD, PTK2, SSR4, DDRGK1, HNRNPK, TBCB, COASY, PHOX2B, RPN1, RPL21, SRP14, RPL35A, ARPC2, CRYZ, TMEM205, GTPBP1, CARM1, PPP1CB, ASCC3, DYNLRB1, CYFIP1, H2BC18, APEX1, CAPG, YTHDF3, EPS8L2, PSMA7, EDF1, KRT78, COG3, GLUD1, DHH, CTSH, LGALS3BP, SMC1A, SERPINB5, DDX39B, PPP2R1A, ACADM, SRSF9, SNRPC, RPS18, RPN2, HNRNPA1L2, ROCK2, NDUFA8, AHCYL2, CRKL, NUGGC, HARS1, HAT1, SERPINB4, YARS1, ENAH, KRT39, RNMT, PCCA, AGO1, BKGD, TES, PPFIA1, VPS36, APOBEC3F, GLUL, HBB, SEPTIN10, MTREX, RTRAF, AARS2, DDX42, TRMT112, CORO1A, ATP2A2, PHPT1, FAU, OAS3, LMAN1, SRC, IFT25, ASNS, ME1, NCOA5, HSD17B12, DDX21, EFTUD2, RPL18, IVL, SEPTIN11, GGCT, AGFG1, SYAP1, CSTF3, PKN2, PRKD3, EIF3I, TMX1, LETM1, PRDX6, KRT35, G3BP2, APMAP, HSD17B4, FGB, CNDP2, PCCB, RCC1, NDRG2, KRT23, NAPG, HBA1, UBE2L3, PTPN11, SUB1, ERP44, SFXN1, SOAT1, CTNND1, BCAP31, NDUFS1, KIF5B, BPIFB2, SLC37A4, MARF1, FASTKD2, SPRR2D, ALYREF, TANGO6, SACK1H, CYB561D2, KRT10, RPL27, AIMP1, PDPR, TIAL1, LRRFIP2, AFG3L2, PLS3, YWHAB, SRSF4, NDUFV2, NIN, ALDH7A1, CCT2, ACTBL2, ACADVL, KRT2, PYGL, SLC25A11, HLA-DRA, PMM2, AKAP1, RPS8, FCGBP, PAFAH1B1, MOV10, ATP5PO, MKRN2, HNRNPH3, LIN7C, UBR4, DARS1, HELZ, PLIN2, CKAP5, AFAP1L1, RABGAP1L, PDAP1, RPL17, PPIF, GFM1, LSG1, MAST4, PDHB, RPS27A, TLN1, LACRT, RAB6A, CP, CCDC9, CPSF7, MTAP, ARAP1, TRIM56, RPL24, TMEM39A, C8orf33, CYP51A1, TSFM, RPL10A, TOPBP1, SH3RF3, TPR, MYH9, RPL35, NCBP1, OPRPN, SRP68, U2AF2, PFDN1, EXOSC9, RBMX, MED14, DYNLL1, MED19, RPS24, CKMT1A, TPP2, KPRP, SORD, WDR77, QPCT, IQGAP2, SERPINH1, ATP13A1, LDHB, ACTN4, ZC3H7A, GMFB, CCNB1, SPTBN2, GMPS, TDRD15, CDSN, EGFR, PSMB3, SLC35E1, STT3A, CAD, FUBP3, RPS12, TIA1, TM9SF1, DCTN2, PSMC3, RPS3A, RPL32, FKBP8, IGF2BP2, PRPF8, COX5A, DDX39A, RPS14, PPP1CA, PGM1, LARP4B, SLC1A5, VTA1, LRRC40, GLG1, SPECC1L, RPL6, PARP1, ERP29, PRMT1, MSI1, AHCY, PRDX4, CNOT12, ACAT1, SUGT1, PLBD1, L3MBTL3, SCCPDH, HSPH1, CSTF1, HMGN1, GRSF1, IDH2, UBE2M, OAT, TBL2, EPRS1, IGF2BP1, NUP35, GBF1, SKIC2, KIF21A, SLC67A1, HADHB, JAGN1, HSP90B1, KRT32, FGG, STOM, HDAC2, LDHA, BZW2, HMGA1, NAGK, PDHA1, PZP, KHSRP, DOCK8, NUBPL, SHMT2, URB1, RPL12, TMEM43, UBE2K, CTTN, HNMT, SF3A3, FLNB, NNT, THOC2, COPB2, BPIFA2, SPTLC1, EXOSC10, FLII, AMPD2, RPS6, DHCR7, MPO, VPS16, STIP1, ARCN1, AARS1, RDH11, CPSF6, YWHAQ, ADD1, TREX2, MLEC, MAPK1, NSDHL, DEK, USP39, SSBP1, SMARCE1, HMGB1, ANKRD17, RPL3, KIAA1586, OSBPL8, DSG2, RRBP1, NAP1L1, TTLL12, ATXN10, TGM1, STOML2, DOCK7, TTC34, TUBB8B, NDUFB5, VPS4B, LAMP1, PGD, RO60, RPL36AL, TIMM44, KDM2A, RPL13A, YTHDF1, PSMB1, MTCH2, DDX27, ZC3HAV1L, PPP3CA, SMARCC1, AGO2, ARG2, SF1, TACC3, CMPK1, SMG5, KPNA3, CSE1L, RAC1, MMS19, TNS1, GANAB, TOLLIP, TMEM165, HSPA4L, EVX2, HSD17B11, RCC2, UPF3B, ATP1A1, SKIC3, STX7, DCTN1, CALCOCO2, SLC25A3, USO1, EIF2AK2, TGM3, DHCR24, GOT2, PLAA, BZW1, DCP1B, PSMD1, VPS4A, TMEM167A, GPNMB, GOT1, DBI, MSI2, CORO7, ERH, ACTB, JUP, EIF3K, SRPRB, GEMIN5, BLVRA, NPC2, ACACA, CPNE1, CSPP1, UBE2V1, SLC35B2, ACTC1, EIF3B, EEF1B2, ANXA5, NME2, CTSD, CCAR2, DNM2, STAM, KRT74, EZR, LIN28B, RCN2, HNRNPAB, VAC14, DNM1L, G6PC3, UPF2, MT-ATP6, DDX6, LRRC15, CPOX, BOLA2, IST1, PSPC1, CHORDC1, ACAP2, CYCS, RNF214, FAS, PYCR1, AGT, FSCN1, RPL30, DDOST, CLTC, FDPS, LARP1, HNRNPA0, PITPNB, WDR35, DYNC1I2, SNX2, TMEM109, KRT75, LORICRIN, MTCH1, AK1, ATXN2L, RNASE7, KRT13, SOD2, NACA, NSF, POTEE, LSM12, FLG2, WARS1, CENPE, RPS11, H1-2, SUMO2, NAT10, RFT1, TNS3, ACSL4, CPNE3, RRM1, TUBAL3, DPYSL2, NASP, SF3B6, SNX1, USP9X, BUB3, RPS3, APOD, M6PR, PSMD12, EIF3J, RAB25, BSG, KRT82, MTTP, PSMC2, RPSA, RPS27, NUP133, DHX30, MYDGF, CAP1, SNRPA, TGM5, TXNL1, ACP3, MADD, PRXL2A, USP5, SNW1, TMEM214, MCCC1, RPS7, SRSF3, PPHLN1, TUBB3, PSMD5, AGMO, RAB27A, IPO7, U2SURP, LRRC59, MCM5, SNRPD2, RTN4, PIN1, CDV3, CTSV, HSPE1, VCP, SBSN, IPO4, DEGS1, RPL5, ABCE1, CBR1, MAP1S, NOL11, HNRNPH1, S100A16, EIF2S2, PKP1, OXSR1, AIMP2, SEPTIN9, AP2B1, KRT6B, HLA-A, UPF1, CRB1, TCOF1, RPL8, CAPZA2, PREP, CGN, SSB, DKC1, SNRPD1, PSMD10, DAD1, VDAC3, NIPSNAP1, ATP1B3, MOGS, SNRNP40, GRPEL1, PFKM, ROCK1, CKAP4, KRT31, MYH10, GIGYF2, AGL, PDCD11, HSPA5, IDI1, TOMM34, CYB5R3, DLST, ANXA7, TCP1, PPFIA4, CYGB, CHMP4B, AKAP8L, NUP214, SRSF7, DHRS7, APRT, RPL10, IDH1, ISL1, PEBP1, EIF3F, PRSS1, ACIN1, AZGP1, IMPA2, TMEM263, KRT83, ECPAS, TMED4, NEU2, S100A2, SARS1, MBNL1, VCL, GNL3, PUM2, KRT6C, SART1, PLD3, POLDIP3, VASP, HADHA, LPCAT3, UBA1, TAGLN2, DCD, TRANK1, ATP6V1A, TOP2A, DLD, PIK3CG, SAP18, PURB, KRT81, ADH5, SSRP1, LGALSL, AHNAK, CKM, VTN, MDH1, GLB1, RPS26, RAB3B, ALAD, CCS, ALKBH8, GNG12, CNOT9, RPL23, PNP, CTSG, KRT34, NFX1, UFL1, RBM12, LSM14A, DNAJB11, ELAVL1, H1-10, MCCC2, PRPF3, TSLIG3A, SOD1, CDH2, PSMG1, HNRNPU, A1CF, RAB7A, NPR2, PQBP1, CTSB, RBMXL2, YWHAE, ALOX15B, RBBP4, TJP2, NUP93, HINT2, NUFIP2, TJP1, ALDH1B1, ATP13A3, NCEH1, EFL1, ATP5F1B, KRT71, SSR1, TMED9, NUDT5, CAPZB, HDAC6, U2AF1L4, TECR, CASC3, CCNK, EIF3C, P4HB, RPL4, ARPC1A, CTSA, DHX36, ALB, GNB2, GTF2I, LMO7, ATG3, FXR1, HM13, NUDT21, SMARCC2, EIF3A, TCERG1, RBM12B, ATP5MG, FAHD1, PRKDC, EIF4G3, PSMC5, EIF2S3, RBM3, TFRC, SHROOM4, KRT16, DMRT1, SLC75A1, TXLNA, GBE1, NUP155, AGMAT, PDLIM1, TKT, PCMT1, YLPM1, SERPINB2, H4C1, AP2A1, RPS25, VAT1, VIRMA, SUPT16H, DNAJA1, KTN1, ARHGAP35, A2M, SUCLG1, KRT1, RAB8A, FUBP1, FN1, SERBP1, LARP4, EIF3E, HNRNPR, NDUFS3, SNRPE, RPL26, YTHDC2, PGAM1, KRT85, UBQLN1, GSDMA, SNRPA1, PARP14, ENO3, JPT2, PATL1, H3C1, DYNLT1, CAST, AHCYL1, ANP32E, TPM4, COL1A1, TPP1, LUC7L, PLEC, CAPZA1, SELENBP1, MYO6, PDE4DIP, KRT7, PFDN2, SETD3, DECR1, CTNNBL1, VBP1, PA2G4, STAM2, KRT33B, NCAPG, PDLIM5, GSN, PRDX2, PRR4, MCM4, SNRPD3, SRP72, MAL2, TMED7, ZCCHC3, ABCF1, STS, TXNDC5, RPA1, H1-0, HNRNPA2B1, PSMD13, RALY, KRT33A, NUTF2, SRSF6, SRRM2, SMC3, SFN, LUC7L3, ELANE, FASTKD4, IMPDH2, NLRX1, ARAF, RBM8A, SNRPB, PSMA6, ACTG1, GSPT2, IL36RN, DBN1, XPO1, BLOC1S2, RPL19, TRIM71, PLCG1, HEXB, LIMS1, IPO5, S100A14, CNBP, MRPL2, TYMP, LRRC47, NEDD8, FLNA, IGF2BP3, LAMB4, ACP1, BOLA3, CKAP2, EXOC8, SHTN1, CAPRIN1, EIF6, ERLIN2, RUVBL1, ANXA2, CEP131, ACADSB, SEC24C, SNRNP70, SORBS3, EIF5B, TUT7, SEPTIN2, KRT27, SURF4, JCHAIN, FKBP1A, EXOC1, MT-CO2, ATIC, APEH, PSMD6, EEF1E1, CPSF3, RAB13, BRPF1, RBBP7, ASPRV1, SEH1L, CLASP2, PSMA2, CALD1, NAA25, APOA1, DHX16, ELOVL1, AMY1A, CRYAB, NDUFA13, RPL38, S100A10, AP1B1, ILF3, YBX1, LASP1, TUBB2A, PSMD3, ZYX, AAAS, OSBPL9, ACTN1, ADGRG4, CST5, HMGA2, PIR, PRDX3, TRAP1, GGH, PCNA, HSP90AB1, MACROH2A1, LRPPRC, CATSPERD, PABPC1, POLDIP2, GK, RPS15A, RPL13, SYNCRIP, SF3A1, HNRNPA3, AK2, CACYBP, EDC3, TBK1, NAMPT, NUP210, KPNB1, CLUH, TDRD3, HBS1L, SEC16A, NMT1, NSFL1C, GRHPR, RPS23, ATL3, NUP160, COMT, STRAP, ACAA1, GCN1, ENO1, AAMP, GM2A, FARSB, EBNA1BP2, KEAP1, ABCF2, ISOC1, IMMT, SPRR2A, CYC1, LNPK, PABPN1, SESN2, IGF2R, SEC23B, EDC4, PSMC1, SFPQ, SYPL1, RPL7A, EIF4G2, KRT28, SLIRP, GEMIN4, EIF2S1, FARSA, SMR3B, EXOSC3, CST6, ACTR2, TOMM40, FAF2, CALR, KRT79, FADS2, CLIC1, MTHFD1L, PNN, PRDX1, HPX, HECTD1, ZG16B, ALDH18A1, PRP4K, APPL1, KIF2A, OTUB1, SYMPK, PLA2G4E, GDI1, RPL11, LONP1, EIF1, DLAT, PSMD2, SARNP, CALML3, KLC2, AHSA1, S100A11, ACTN2, PHLDB2, SCGB1D1, ALOXE3, IDH3A, UFM1, UBXN4, RANBP1, HSDL2, PICALM, EWSR1, RPS19, TXN, BLMH, TAX1BP1, SON, PRPF19, COX5B, USP10, NPLOC4, PDCD5, SELENOI, BCAS2, NOP56, IL36G, HSP90AA1, SNTB1, SNRPB2, CLU, MGST2, PRMT5, YWHAH, PGK1, MAP1B, KRT5, CNN3, TOP3B, MAP3K20, DDB1, SPATS2L, CRISP3, YOD1, ARF6, RTCB, RNH1, EEF1G, FAM120A, TXLNG, FKBP4, TRIM29, SCGB2A1, TOP3A, AP3D1, PSMA5, TTF2, TPI1, CORO1B, HINT1, RAB8B, ZC3HAV1, TST, PMPCB, PTGES3, BTF3, SLC25A13, LTF, DDX23, DCTN4, EIF4A2, NOB1, ERGIC2, TMPO, EIF4H, PGAM4, NXF1, EEF2, RBM14, CDK1, RPL29, HMGN2, SCFD1, ANXA11, AHSG, OSBP, EI24, ATP5PB, CAGE1, HNRNPUL2, MAGOH, NPM1, SERPINB3, RPS6KA3, CCT7, MYH14, UNC45A, SLC16A1, TMED5, CST3, TUFM, PCBP1, MYL6, MAP4, ARL1, RANGAP1, MAT2A, WNT1, ACP7, EMG1, CCT3, PSMD8, HTT, ECI1, PTPRA, ARHGAP5, PABPC1L2A, SEPTIN7, PCM1, WDR1, LSM4, GRWD1, RACK1, MSMO1, FADS1, TRA2B, NQO1, EPHX3, PSMB6, ATP5ME, CBX5, NADK2, SDR9C7, SEC24D, MAGEB2, RPS4X, EIF5, ETFA, ELP3, KRT80, G6PD, PSMB4, NUMB, SF3B1, TFG, NUDC, HSD17B10, SLC16A3, NRAP, MYH4, SLC3A2, NUCLEOLIN, HNRNPA1, PRPS1, CIRBP, MYBBP1A, ARPC5, LCN1, ATP1B1, SAFB2, PTCD3, CLPX, ARHGEF1, CPNE9, SNRNP200, ETF1, NUMA1, VDAC1, SERPINA3, RC3H2, S100A8, RPS5, TUBA4A, VDAC2, ALDH3A2, MVK, RNPS1, CREG1, CCT8, ACSL3, DNMT1, SKIC8, PYCR2, DDX18, AP1M1, SNRPF, PSMC4, LSM14B, PACSIN2, VAPA, ARHGDIA, RPL18A, THOC6, LMNA, KRT19, CWC15, PLG, MPST, CRMP1, KRT3, LDHC, TXNDC17, EIF3M, ANXA6, METAP2, DNAJA2, SH3GL1, SPTAN1, UBAP2L, TM9SF2, ARPC1B, GOLGA4, HCFC1, ACSF2, CNOT3, SAFB, FASN, ACTR3, MIA3, CASP14, RPS10, PKM, QARS1, RPS29, TRIM25, SUGP2, DNAJB1, SRP9, CANX, MDH2, MCM7, LAMC1, ZC3H7B, SMC4, CSNK1A1, H2AC21, KRT9, DCP2, CAP2, DERL1, HSPB1, RAN, VIL1, MCM2, PPA1, RPS15, ASAH1, PURA, GLO1, PAIP1, NONO, PSMD14, EPB41L2, KLK7, GAPVD1, RAD50, CKB, HAL, PSMC6, IARS2, PON2, GSR, ILF2, NPM3, EEF1D, DAZAP1, PRKACA, C3, MYO1B, USP24, ATP12A, RPL15, KRT18, SEC11A, ANKHD1, KRT25, KRT36, ERC1, HNRNPF, VPS13C, TCHH, ACTR1A, TTR, CST4, DPP3, PC, PRRC2A, MYH1, PPP1CC, CCDC158, VARS1, PPIA, HYOU1, WNK1, SUPV3L1, A2ML1, HNRNPDL, TMEM147, SERPINA1, HSPBP1, FABP1, SEC23A, ATAD3A, AGFG2, PRRC2C, SCYL1, RPS17, FABP5, GNB1, ARPC3, DDX46, SLC2A1, MTHFD1, SRSF11, PHB1, ALDH2, THRAP3, DERPC, HNRNPUL1, PALLD, SERPINB12, RASAL3, DDX20, SLC39A14, EIF4A1, GYS1, DDX1, COPS3, ARF4, CAMSAP3, GIPC1, G3BP1, PNPT1, DTX3L, RAB5C, PRMT3, PMVK, PTBP1, GSTP1, DDX47, NAPA, EPPK1, EHD1, CERS2, MARS1, GLOD4, GSTO1, CALML5, TUBB4B, LHFPL2, LYPLA1, RPL9, PREB, CPNE2, POLR2B, B2M, FNDC3B, PRPH, LSM6, OSTC, XRN1, SCAF4, NPEPPS, SCGB1D2, TMEM106B, DNAJC9, TM9SF4, HNRNPH2, EVPL, AIG1, NCAPH, MATR3, RPLP2, PNMA3, TRIM28, CS, LCN2, UBXN1, CDC42, MT-ND5, ERAP1, PLOD1, PRSS3, HSPA4, ALDH9A1, IARS1, PDXDC1, CARS1, MCRIP1, MIF, PARP9, RPL37A, SND1, PARK7, CAPN1, C1QBP, RPS16, PAK2, ZNF638, AIFM1, MAPRE1, HSPA8, SMG6, PPIB, COPG2, RCE1, GC, SLC25A6, MGST1, TUBB, EEA1, LPP, LGALS3, UBE2O, SLPI, QKI, ATP6V1B2, COPE, TMSB10, VWA8, POM121L2, STAU2, ZMPSTE24, ACAA2, CBX3, POR, EBP, PRPF6, APOB, BPIFA1, COL6A3, UCHL1, SMS, STT3B, PAFAH1B2, KRT77, PCK2, RRP12, FKBP11, SPTBN1, ADIPOQ, TWF1, CARHSP1, TFCP2, LCLAT1, AFDN, HEPHL1, SART3, RAB1A, DHX57, CELF1, COPB1, SEC14L1, LSM2, CNN2, ABHD10, PRPF40A, DSC1, CRELD2, ARIH1, SACM1L, HACD2, PRRC2B, SEC61A1, RAB21, SASS6, SCAMP3, DSC3, SNX9, DTYMK, FLNC, USP14, RAB14, CCDC86, SERPINA12, CSDE1, DHX15, ARG1, PRDX5, EIF1AX, DIS3, STAT1, CORO1C, CEP170, METAP1, LTA4H, CSTA, ELMOD2, PDCD10, CSTB, PLEKHA5, COX7A2, NME1, PSAPL1, KRT86, STEAP4, SSR3, ECHS1, LSM7, TMED2, VPS35, SUCLA2, TF, KHDRBS1, GOLT1B, GSS, KIF13B, ATP6V0A1, EIF3D, SMN1, SAMM50, MACF1, TNPO1, EPS15L1, NCKAP1, ELOVL5, SRSF5, HMOX1, FH, S100P, KRT84, CLTA, PYGB, RBM26, CCT6A, TRMT10C, TUBA1C, CFL1, PSMB5, AKR1C1, H1-1, KRT38, DSG1, VKORC1, CLIP1, ALDH1A1, ACOT7, RPS9, FLG, YIF1B, FNDC3A, XRCC6, MEX3A, SF3B3, KRT24, HSPA9, NARS1, CAT, PTBP3, UTRN, CDK5RAP3, CNOT2
